Source: Rummagene, which extracts columns of genes from supplementary tables. Genes are given as human symbols even where the study used another organism, and not in the table's order.

Genes (122): ABCE1 ACLY ACP1 ACTR10 ACTR3 ANXA2 ARHGDIB BUB3 C5 C5AR1 CALM1 CAP1 CCT4 CDV3 CFL1 CHORDC1 CLTC COL4A1 CSNK2A2 EEF1A1 EEF1D EEF2 EIF3B EIF3I EIF4A1 EIF4H EZR FBF1 FLNA FUS G6PD GAST GMPR GRB2 H1-5 H4C1 HBA1 HBB HDAC1 HMGB1 HNRNPC HNRNPK HNRNPM HRAS HSP90AA1 HSP90B1 HSPA8 HSPD1 HSPE1 IL36A ILF3 LCP1 LDHA LDHB LMNB1 MAD2L1 MAP4 MATR3 MDH2 MYL3 MYL6B NACA NANS NFKBIA NOS3 NPM1 NSFL1C NSUN2 NUCLEOLIN PAICS PCBP1 PDLIM1 PEBP1 PECAM1 PFN1 PFN2 PGAM1 PGK1 PKM PLPBP PPP2CA PRDX1 PRPSAP2 PSMA3 PSMB6 PSMD10 PTBP1 RACK1 RAN RBM14 RNASEH2A RPL34 RPL8 RPS11 RPS2 RPS8 RUVBL2 SEC22B SF3A1 SF3B4 SFPQ SLC25A3 SLC25A5 SNCA SND1 SOD2 SPTAN1 SRSF1 SRSF3 SSBP1 STIP1 STRAP SYNCRIP TAGLN2 TARS1 TBCA TCEA1 TP53 TRIM28 UPF1 VCP VIM
Column: srep07331-s1.doc-0-Gene_name
Caption: Supplementary InformationSupplemental experimental procedures and supplemental tables

Genes (7): CSF1R CYP17A1 FAS GFAP HBA1 HBB PTPN11
Column: srep07331-s1.doc-3-Gene_name
Caption: Supplementary InformationSupplemental experimental procedures and supplemental tables

Genes (7): CSF1R IMP4 KIT PRKRA PTPN11 RB1 TP53
Column: srep07331-s1.doc-4-Gene_name
Caption: Supplementary InformationSupplemental experimental procedures and supplemental tables

Paper: PMC4256647
